Paper: PMC9227295
Source: Rummagene, which extracts columns of genes from supplementary tables. Genes are given as human symbols even where the study used another organism, and not in the table's order.

Column: viruses-14-01210.nxml--Gene
Caption: transcriptionally regulated by EGR1 during VEEV infection. Eight inflammatory mediators were chosen for analysis (**Table 3**)  Inflammatory genes chosen for further analysisCASP7CXCL3CXCL8CXCL10TNF-αPTGS2TGF-β
Genes (5): CASP7 CXCL10 CXCL3 CXCL8 PTGS2
